Paper: PMC5372254
Source: Rummagene, which extracts columns of genes from supplementary tables. Genes are given as human symbols even where the study used another organism, and not in the table's order.

Column: 40880_2017_Article_202.nxml--Chemokine
Caption: Since Muller et al. [7**3**]  Breast cancer metastasis-associated chemokines and their receptorsCCR2CCR5PITPNM3CCR7CXCR2CXCR3CXCR4CXCR1/2
Genes (7): CXCL8, CCL5, CXCL10, CCL18, CCL2, CCL21, CXCL12

Column: 40880_2017_Article_202.nxml--Chemokine_receptor
Caption: Since Muller et al. [7**3**]  Breast cancer metastasis-associated chemokines and their receptorsCCR2CCR5PITPNM3CCR7CXCR2CXCR3CXCR4CXCR1/2
Genes (7): CXCR4, CCR2, CXCR2, CCR5, PITPNM3, CXCR3, CCR7
